Paper: PMC8386165
Gene lists read by software from the paper's tables and supplementary files (Rummagene). Names were converted to human gene symbols, whatever the organism studied; row order is not kept.

Column: v1.xml-Table_1-Gene
Genes (40): KMT2D, NOTCH2, INPP4B, ATM, FAT1, SOCS1, CBL, ATRX, CCND2, ETV4, DICER1, AXL, ERCC5, PPP2R1A, KDR, ARID2, SETBP1, ARAF, MTAP, TOP1, WAS, DCLRE1C, PIK3CA, IRS2, FANCI, NTRK3, DIS3L2, RB1, ABCB11, CUX1, ZNF217, BCORL1, PMS1, ARID1B, TP53, PTEN, POLE, NOTCH3, TMPRSS2, RECQL4
